Paper: PMC12387257
Source: Rummagene, which extracts columns of genes from supplementary tables. Genes are given as human symbols even where the study used another organism, and not in the table's order.

Column: jfb-16-00302.nxml-Table_1-GENE
Genes (14): ACP5 ALPL BGLAP COL1A1 CTSK GAPDH OSCAR RUNX2 SP7 SPARC SPP1 TNFRSF11B TNFSF11 VEGFA
